Gene lists read by software from the paper's tables and supplementary files (Rummagene). Names were converted to human gene symbols, whatever the organism studied; row order is not kept.

Genes (11): RANBP1, HECW2, HOXD13, DMD, TMEM198, APCDD1, WDR77, ANKRD6, NRG1, E2F8, UST
Column: oncotarget-16-28783.nxml-Table_2-Molecule

Paper: PMC12714322
